Paper: PMC11166948
Gene lists read by software from the paper's tables and supplementary files (Rummagene). Names were converted to human gene symbols, whatever the organism studied; row order is not kept.

Column: 41467_2024_49289_MOESM3_ESM.xlsx-Figure2-Unnamed_0
Genes (77): CD44, NFE2, SMARCA2, EIF2AK1, ACVR1B, TAL1, ATF4, FLVCR1, ALAS2, NR2C1, HBZ, MBD3, MYB, RUNX1, HBA1, LUC7L, SLC22A1, KLF1, MBD2, POU5F1, E2F2, BCL11A, IL3, MBD4, LDB1, ICAM1, NFE2L2, GATA2, HBM, HDAC2, ARID1A, SAP18, SMARCA4, HBQ1, SAP30, LMO2, ZFPM1, SP1, NFYA, KLF3, HBA2, HBG1, NANOG, YY1, RBBP4, EPO, SIN3A, TCF3, POLD3, EIF2A, CHD3, NFYB, GATA1, GATAD2B, HBE1, MTA2, HBB, DR1, TFCP2, NR2C2, MAPK14, HDAC1, ARID1B, POU2F1, LIN28B, SOX6, CHD4, MAPK1, HBD, RBBP7, DPF2, SMARCB1, HBG2, SHC1, HBS1L, SMARCE1, ZBTB7A

Column: 41467_2024_49289_MOESM3_ESM.xlsx-Figure3-Unnamed_0
Genes (74): TFCP2, HBG2, FLVCR1, HBZ, MAPK1, LUC7L, RBBP4, SAP30, HBQ1, MTA2, SMARCB1, KLF3, SAP18, TCF3, HBD, SMARCE1, SOX6, ZBTB7A, HBM, EPO, KLF1, ARID1B, CD44, HBE1, HBA1, HDAC1, LDB1, SLC22A1, ZFPM1, SMARCA2, NFE2, BCL11A, HBA2, DR1, SP1, IL3, POLD3, NR2C1, CHD4, POU2F1, ACVR1B, POU5F1, RBBP7, RUNX1, TAL1, SIN3A, LMO2, NFE2L2, CHD3, GATA1, HBG1, MYB, HBB, HDAC2, ALAS2, E2F2, NANOG, MBD3, GATA2, EIF2AK1, YY1, ICAM1, MAPK14, ARID1A, MBD2, DPF2, ATF4, NFYB, MBD4, GATAD2B, SMARCA4, EIF2A, HBS1L, NR2C2

Column: 41467_2024_49289_MOESM3_ESM.xlsx-Figure5-Globin_Gene_Feature_ID
Genes (55): IL3, NFE2, LIN28B, LUC7L, HBA2, HDAC1, FLVCR1, GATA1, SMARCB1, ALAS2, KLF3, MBD3, SMARCE1, KLF1, ATF4, CD44, HBG1, RUNX1, MYB, HDAC2, SAP30, E2F2, NANOG, HBS1L, DR1, DPF2, HBG2, ARID1B, SMARCA4, YY1, LDB1, SP1, MAPK1, HBD, HBQ1, ARID1A, HBM, HBZ, BCL11A, HBA1, EPO, SAP18, MBD2, MECP2, SMARCA2, HBE1, GATA2, TAL1, CHD3, MTA2, HBB, MBD4, LMO2, SOX6, GATAD2B

Column: 41467_2024_49289_MOESM3_ESM.xlsx-Figure6-Unnamed_0
Genes (58): FLVCR1, BCL11A, E2F2, RBBP4, HBB, TFCP2, SIN3A, EIF2AK1, LMO2, POLD3, LDB1, RUNX1, ARID1B, HBS1L, TCF3, CHD4, MYB, ZFPM1, ZBTB7A, SAP18, SMARCE1, TAL1, CD44, MBD3, KLF3, GATA2, SMARCA2, ICAM1, GATAD2B, ATF4, HDAC1, MAPK1, ACVR1B, NFE2, NR2C1, DPF2, NFE2L2, SMARCA4, HBA1, HBA2, MBD4, SMARCB1, EIF2A, MAPK14, YY1, LUC7L, RBBP7, ARID1A, DR1, HDAC2, NFYB, NR2C2, SP1, CHD3, HBG2, MTA2, MBD2, POU2F1

Column: 41467_2024_49289_MOESM3_ESM.xlsx-Figure7-gene_id
Genes (73): LUC7L, MAPK1, HBG2, HBD, HBS1L, GATAD2B, HBZ, MYB, TAL1, HDAC2, BCL11A, POU2F1, NR2C2, IL3, ATF4, SIN3A, MBD2, HBM, RBBP4, SMARCA2, NFYA, SAP30, SMARCB1, ACVR1B, LIN28B, ALAS2, DR1, ARID1A, HBB, HBA2, MECP2, TCF3, LDB1, NR2C1, MBD4, POU5F1, HBE1, SOX6, GATA2, RBBP7, KLF3, MAPK14, SAP18, ARID1B, EIF2AK1, NFE2, SP1, EIF2A, RUNX1, ZFPM1, HBQ1, LMO2, ICAM1, MTA2, SMARCA4, CHD4, E2F2, MBD3, ZBTB7A, HBG1, CD44, GATA1, DPF2, HBA1, TFCP2, EPO, CHD3, YY1, FLVCR1, SHC1, SMARCE1, HDAC1, NANOG

Column: 41467_2024_49289_MOESM3_ESM.xlsx-Figure7-gene_symbol
Genes (59): MYB, HBA2, TAL1, YY1, GATAD2B, MAPK14, HBS1L, HBG2, IL3, ALAS2, NFE2, GATA2, FLVCR1, EIF2AK1, CHD3, GATA1, NR2C2, ATF4, MTA2, MBD2, HBZ, SAP18, SMARCA2, MAPK1, RBBP7, SOX6, BCL11A, HDAC2, ARID1A, E2F2, MBD4, NANOG, HBG1, EPO, SP1, ZFPM1, LUC7L, KLF3, ARID1B, HBQ1, HBE1, TCF3, SMARCE1, LMO2, LDB1, HBB, RUNX1, SMARCB1, HBA1, EIF2A, HDAC1, SMARCA4, SAP30, CD44, HBM, HBD, DPF2, ACVR1B, MBD3
